Paper: PMC12017514 (part 3 of 4)
Source: Rummagene, which extracts columns of genes from supplementary tables. Genes are given as human symbols even where the study used another organism, and not in the table's order.

Column: pgen.1011407.s008.xlsx-SCZ_oligo_hmagma-gene_ensg
Genes (934): ABCC8, ABCD2, ABHD2, ABT1, ABTB2, ACSS2, ACTB, ACTG1, ACTR5, ACYP2, ADAM10, ADAMTS6, ADGRB3, ADGRL3, ADIPOR2, ADPGK, ADPRS, AFF1, AGAP3, AGBL3, AGBL5, AGO1, AGO3, AGTPBP1, AHCY, AKAP10, AKAP6, ALCAM, ALDH7A1, ALDOA, ALG12, ALG14, ALG8, AMBRA1, AMD1, ANAPC5, ANAPC7, ANG, ANK3, ANKH, ANKIB1, ANKRD11, ANKRD13A, ANKRD23, ANKRD42, ANKRD44, ANKS1B, ANP32B, AP3B1, AP3D1, AP3M2, APEH, APP, APTX, AQP5, ARFGEF2, ARG2, ARHGAP1, ARHGAP21, ARHGEF17, ARID5B, ARIH2, ARL2, ARL2BP, ARMC1, ARMH1, ARPC3, ARPP19, ARVCF, ASB6, ASIC1, ATF4, ATF7, ATF7-NPFF, ATF7IP, ATG13, ATG16L1, ATL3, ATP11A, ATP1A2, ATP2A2, ATP5MC2, ATP5PO, ATP6V0A1, ATP6V0B, ATP6V1G1, ATXN7L3B, AUTS2, AVPR1B, B4GALT2, B9D1, BACH2, BAG4, BBX, BCL2, BCL2L2, BCL2L2-PABPN1, BDH2, BHLHE22, BIN1, BMPR2, BNIP1, BNIP3L, BNIPL, BOD1, BRD2, BRINP1, BRINP2, BRSK2, BTN3A2, C16orf86, C1orf21, C1orf216, C2orf69, C2orf80, C4orf36, C9orf50, CABP1, CACNB1, CADM2, CAPN2, CAPRIN1, CAPZA1, CASQ1, CASTOR1, CATSPERZ, CBX6, CCDC112, CCDC122, CCDC148, CCDC157, CCDC24, CCDC39, CCDC6, CCDC90B, CCHCR1, CCNB2, CCP110, CD164, CD47, CDC20, CDH23, CDK19, CDK2AP1, CDK5R1, CDS2, CENPL, CENPM, CENPT, CEP170, CERS5, CERT1, CFAP157, CFAP184, CFAP298, CFL2, CHADL, CHCHD5, CHD1, CHD2, CHD3, CHD7, CHMP1A, CHST2, CHTF8, CIAO2A, CISD2, CKAP5, CKB, CLASP2, CLCN3, CLPTM1, CLSPN, CLTA, CLU, CMTM5, CNNM2, CNOT2, CNOT7, CNTNAP4, COASY, COBL, COL11A2, COPS2, COX8A, CPD, CPEB3, CPNE2, CPVL, CREB3L4, CREB5, CREBRF, CRELD2, CREM, CRTC2, CSGALNACT1, CSTPP1, CTIF, CTRL, CTSW, CTTNBP2, CUL2, CXXC4, CXXC5, CYLD, CYP19A1, CYRIB, DAGLA, DARS2, DCC, DDHD2, DDR1, DDX27, DDX6, DERPC, DGKZ, DIP2B, DIPK1A, DIRAS1, DLG1, DLL1, DMAP1, DMTF1, DNAAF9, DNAJB5, DNER, DNM3, DNMT3A, DOC2A, DOP1A, DOP1B, DOT1L, DPF1, DPF3, DPH1, DPYD, DPYSL5, DRC3, DST, DSTYK, DYNC1I2, DYNLRB1, EBNA1BP2, ECE1, EDC4, EEFSEC, EFCAB5, EFHB, EFR3B, EFS, EGR1, EHD1, EID1, EIF2S2, EIF3E, EIF4A2, EIF4G3, EIPR1, ELF2, EMILIN1, EML6, ENKD1, ENOX1, EPB41L2, EPB41L3, EPN2, EPN3, ERBB4, ERFE, ERI3, ESRP2, ETF1, ETV5, FAM117A, FAM120A, FAM120AOS, FAM120B, FAM13B, FAM168A, FAM168B, FAM171A1, FAM178B, FAM216A, FAM222A, FAM227B, FAM47E, FAM53C, FANCG, FANCI, FANCL, FBXL18, FBXO11, FBXO31, FEM1C, FEN1, FES, FHIT, FIBP, FIMP1, FMC1, FMC1-LUC7L2, FMNL2, FMNL3, FMO5, FNBP4, FNDC7, FOSL2, FOXK2, FOXN2, FOXO3, FOXO6, FOXP1, FRMD4B, FRMD5, FSCN1, FTCDNL1, FUBP3, FURIN, FXR1, GABPB2, GALK2, GALNT10, GALNT4, GARIN5A, GAS2L3, GAS7, GATAD2B, GCLC, GEMIN6, GFOD1, GGT7, GIT2, GLDN, GLG1, GLT8D2, GLTP, GNAI1, GNB1, GNE, GNG7, GOPC, GOSR1, GPM6A, GPN3, GPR158, GPR61, GPRC5B, GRIA4, GRID1, GRM3, GRPEL1, GSE1, GSS, GSTO1, GTF2H4, GTF2IRD1, H1-2, H1-4, H2AC6, H2AC7, H2AC8, H2AZ2, H2BC4, H2BC5, H2BC6, H3-3A, H3C1, H3C4, H4C1, H4C4, H4C5, HARBI1, HAS3, HDDC3, HECW2, HES5, HIVEP1, HLA-C, HLA-DMA, HMGA1, HMGCR, HNRNPA0, HPF1, HSD17B1, HSDL2, HSPA12A, HSPA1A, HSPA1L, HSPA9, HSPD1, HSPE1, HSPE1-MOB4, HYAL2, HYKK, IDH1, IER5L, IFRD2, IFT81, IGBP1C, IGSF8, IGSF9B, IL25, IL6R, ILDR2, INAVA, INKA2, INSYN1, IP6K2, IP6K3, IPO11, IPO13, IQCK, IREB2, IRS2, ITCH, ITPKB, JADE1, JAM3, JMJD1C, JSRP1, JTB, KANSL1, KAT5, KAT7, KCNC1, KCNIP2, KCNJ10, KCNJ11, KCNMA1, KCTD14, KCTD21, KDM3B, KDM4A, KDM4C, KHK, KIAA0319L, KIF21A, KIF2A, KIF5B, KIZ, KLC1, KLF10, KLF13, KLF6, KLHL2, KMT2E, KMT5A, KNOP1, KRIT1, KYAT1, LACC1, LAMTOR2, LARGE2, LARP7, LETM2, LHFPL3, LINGO1, LOC112694756, LOC127898563, LRP1B, LRP4, LRRC4B, LRRC8E, LSM1, LUC7L2, MACROD1, MAIP1, MAN2A1, MAP1LC3A, MAP1LC3B, MAP7D1, MAPK10, MAPK7, MAPRE3, MAPT, MARCHF7, MARCKS, MARK2, MARK3, MARS2, MAU2, MCRS1, MDC1, MDGA2, MDM4, MED18, MED8, MEIS1, METTL21A, MEX3C, MICAL1, MINDY1, MITF, MLF2, MLXIP, MMAB, MOB3B, MOB4, MOG, MOV10, MPL, MPPED2, MRPL43, MRPS27, MRPS33, MRTFA, MSH6, MSI2, MSL2, MSRA, MTDH, MTMR4, MUCL3, MVK, MVP, MYH7B, MYO1D, MYO5A, MYOT, MYPOP, MYRF, NAA40, NACC1, NAGA, NALCN, NAPEPLD, NAT10, NCAM1, NCAPD3, NCAPH, NCDN, NCOR2, NDFIP2, NDUFC2, NDUFC2-KCTD14, NDUFV2, NEGR1, NEK1, NENF, NEO1, NFASC, NFATC3, NFIX, NFKBIA, NIN, NKX2-2, NLK, NMB, NME6, NOVA1, NPIPB2, NR4A2, NRIP1, NRN1L, NRXN1, NSD3, NT5DC2, NTM, NTMT1, NUDCD3, NUFIP2, NUTF2, OAZ1, OAZ2, OLFM2, OSBP2, OTUB1, OTUD7B, OVCA2, P4HTM, PABPN1, PAGR1, PAICS, PAIP2, PAIP2B, PBX1, PBX3, PC, PCCB, PCDH7, PCDH9, PCDHB5, PCDHGA4, PCGF5, PCNA, PDE4D, PDZD7, PEA15, PEAK3, PEG10, PES1, PEX16, PFDN1, PFKFB2, PGAP1, PHETA2, PHF3, PIGF, PIGM, PIGN, PIGO, PIGU, PIK3C2B, PIK3R1, PIM3, PINX1, PITPNC1, PJA2, PKD2L2, PKN3, PKP4, PLAAT3, PLB1, PLCL1, PLCL2, PLEKHB1, PLEKHG2, PLLP, PLPP5, POC1A, POC1B, POC1B-GALNT4, POGZ, POLK, POP7, PPAT, PPIA, PPIB, PPP1CB, PPP1R16B, PPP1R36, PPP1R3B, PPP2R2A, PPP2R2B, PPP2R3C, PPP2R5E, PPP3CA, PPP3CC, PPP4C, PPT2, PPTC7, PRICKLE2, PRIM2, PRIMPOL, PRKAB2, PRKAR2A, PRKD1, PRORP, PROX1, PRPF38B, PRPF40B, PRR13, PRRT1, PRRT2, PSD2, PSD3, PSKH1, PSMB10, PSMB2, PSMB4, PSMB8, PSMB9, PSMD11, PSMD12, PSME3IP1, PSME4, PSPH, PTBP2, PTBP3, PTCD2, PTGFRN, PTN, PTPRF, PUF60, PWWP2A, QKI, QTMAN, RAB13, RAB2A, RAB5A, RABGAP1L, RAD51C, RAI1, RALY, RANGAP1, RASA3, RBBP5, RBM26, RBPJ, RCBTB1, REEP3, RERE, REV3L, RFTN2, RHOQ, RNASE4, RNASEH2C, RNF111, RNF215, RNF227, RNF38, RO60, RPL29, RPRD2, RPS19BP1, RPS27, RPTOR, RSPRY1, RUSC2, RXRB, SACK1D, SAE1, SCAMP1, SCN3A, SDC3, SDCCAG8, SEC14L2, SECISBP2L, SEMA4C, SEMA4G, SEPTIN4, SERINC5, SERPINB6, SETD5, SF3A1, SF3B1, SFTA2, SGCE, SGTA, SH3D19, SH3PXD2A, SH3RF1, SHC4, SIPA1L3, SIRT5, SLC12A9, SLC25A48, SLC35G2, SLC39A1, SLC39A3, SLC39A7, SLC41A1, SLC45A1, SLC7A6, SLC9B1, SLC9B2, SMAD7, SMARCA5, SMARCD1, SMIM15, SMIM20, SMPD2, SNRNP200, SNU13, SNX1, SNX22, SNX29, SORCS3, SORL1, SOX2, SP3, SP7, SPAG16, SPATA33, SPATS2L, SPCS2, SPECC1, SPG7, SPOCK3, SPON1, SPOUT1, SPRY2, SPTBN1, SREBF1, SRPK2, SRRT, SRSF7, SSH2, ST18, ST7L, STAG1, STAT6, STIP1, STOML2, STUM, STX16, STXBP3, SUFU, SUGP1, SZT2, TADA1, TADA2B, TAF10, TAF13, TANGO2, TAP2, TARDBP, TARS3, TBC1D10A, TBC1D10B, TBC1D14, TBL1XR1, TCF19, TCF20, TCF4, TDG, TECR, TEF, TEKT2, TEX14, TFAP2E, THAP11, THAP8, THAP9, THBS1, THRAP3, THUMPD3, TIAM1, TIMP3, TLCD3B, TLCD4, TLCD4-RWDD3, TLE4, TMBIM6, TMCC2, TMED2, TMED7, TMED7-TICAM2, TMEFF2, TMEM108, TMEM125, TMEM161B, TMEM17, TMEM178A, TMEM178B, TMEM238, TMEM258, TMEM268, TMUB1, TMX1, TNR, TOB2, TOM1L2, TOMM5, TOX3, TP53BP2, TP53INP2, TPP2, TRA2B, TRAF3IP2, TRAPPC3, TRIM26, TRIM8, TRIM9, TRIP12, TRIP6, TRMO, TRMT1, TRMT61A, TRNAU1AP, TRPC4AP, TRPS1, TRPT1, TSC22D1, TSN, TSPAN16, TTC12, TTC16, TTL, TUBB, TUSC2, TWNK, TWSG1, TYW5, UBA6, UBE2D3, UBE2G1, UBE2L6, UBE2Q1, UBE3D, UBE4A, UBP1, UBQLN4, UCHL5, UGT8, UHRF1, UNC45A, UQCC5, UQCR10, UTP4, VARS2, VCP, VEGFA, VPS26B, VPS35L, VPS37A, VPS45, VRK2, WDCP, WDFY3, WDR6, WDR73, WDR87, WIPF1, WNT2B, XRRA1, YOD1, ZC3H4, ZC3H7B, ZDHHC14, ZDHHC2, ZEB2, ZER1, ZFHX4, ZMAT5, ZMYM4, ZNF165, ZNF281, ZNF354C, ZNF365, ZNF408, ZNF462, ZNF536, ZNF589, ZNF592, ZNF608, ZNF638, ZNF644, ZNF79, ZSCAN1, ZSCAN16, ZSCAN2, ZSCAN20, ZSWIM6

Column: pgen.1011407.s008.xlsx-SCZ_oligo_hmagma-gene_name
Genes (935): ABCC8, ABCD2, ABHD2, ABT1, ABTB2, ACSS2, ACTB, ACTG1, ACTR5, ACYP2, ADAM10, ADAMTS6, ADGRB3, ADGRL3, ADIPOR2, ADPGK, ADPRS, AFF1, AGAP3, AGBL3, AGBL5, AGO1, AGO3, AGTPBP1, AHCY, AKAP10, AKAP6, ALCAM, ALDH7A1, ALDOA, ALG12, ALG14, ALG8, AMBRA1, AMD1, ANAPC5, ANAPC7, ANG, ANK3, ANKH, ANKIB1, ANKRD11, ANKRD13A, ANKRD23, ANKRD42, ANKRD44, ANKS1B, ANP32B, AP3B1, AP3D1, AP3M2, APEH, APP, APTX, AQP5, ARFGEF2, ARG2, ARHGAP1, ARHGAP21, ARHGEF17, ARID5B, ARIH2, ARL2, ARL2BP, ARMC1, ARMH1, ARPC3, ARPP19, ARVCF, ASB6, ASIC1, ATF4, ATF7, ATF7-NPFF, ATF7IP, ATG13, ATG16L1, ATL3, ATP11A, ATP1A2, ATP2A2, ATP5MC2, ATP5PO, ATP6V0A1, ATP6V0B, ATP6V1G1, ATXN7L3B, AUTS2, AVPR1B, B4GALT2, B9D1, BACH2, BAG4, BBX, BCL2, BCL2L2, BCL2L2-PABPN1, BDH2, BHLHE22, BIN1, BMPR2, BNIP1, BNIP3L, BNIPL, BOD1, BRD2, BRINP1, BRINP2, BRSK2, BTN3A2, C16orf86, C1orf21, C1orf216, C2orf69, C2orf80, C4orf36, C9orf50, CABP1, CACNB1, CADM2, CAPN2, CAPRIN1, CAPZA1, CASQ1, CASTOR1, CATSPERZ, CBX6, CCDC112, CCDC122, CCDC148, CCDC157, CCDC24, CCDC39, CCDC6, CCDC90B, CCHCR1, CCNB2, CCP110, CD164, CD47, CDC20, CDH23, CDK19, CDK2AP1, CDK5R1, CDS2, CENPL, CENPM, CENPT, CEP170, CERS5, CERT1, CFAP157, CFAP184, CFAP298, CFL2, CHADL, CHCHD5, CHD1, CHD2, CHD3, CHD7, CHMP1A, CHST2, CHTF8, CIAO2A, CISD2, CKAP5, CKB, CLASP2, CLCN3, CLPTM1, CLSPN, CLTA, CLU, CMTM5, CNNM2, CNOT2, CNOT7, CNTNAP4, COASY, COBL, COL11A2, COPS2, COX8A, CPD, CPEB3, CPNE2, CPVL, CREB3L4, CREB5, CREBRF, CRELD2, CREM, CRTC2, CSGALNACT1, CSTPP1, CTIF, CTRL, CTSW, CTTNBP2, CUL2, CXXC4, CXXC5, CYLD, CYP19A1, CYRIB, DAGLA, DARS2, DCC, DDHD2, DDR1, DDX27, DDX6, DERPC, DGKZ, DIP2B, DIPK1A, DIRAS1, DLG1, DLL1, DMAP1, DMTF1, DNAAF9, DNAJB5, DNER, DNM3, DNMT3A, DOC2A, DOP1A, DOP1B, DOT1L, DPF1, DPF3, DPH1, DPYD, DPYSL5, DRC3, DST, DSTYK, DYNC1I2, DYNLRB1, EBNA1BP2, ECE1, EDC4, EEFSEC, EFCAB5, EFHB, EFR3B, EFS, EGR1, EHD1, EID1, EIF2S2, EIF3E, EIF4A2, EIF4G3, EIPR1, ELF2, EMILIN1, EML6, ENKD1, ENOX1, EPB41L2, EPB41L3, EPN2, EPN3, ERBB4, ERFE, ERI3, ESRP2, ETF1, ETV5, FAM117A, FAM120A, FAM120AOS, FAM120B, FAM13B, FAM168A, FAM168B, FAM171A1, FAM178B, FAM216A, FAM222A, FAM227B, FAM47E, FAM53C, FANCG, FANCI, FANCL, FBXL18, FBXO11, FBXO31, FEM1C, FEN1, FES, FHIT, FIBP, FIMP1, FMC1, FMC1-LUC7L2, FMNL2, FMNL3, FMO5, FNBP4, FNDC7, FOSL2, FOXK2, FOXN2, FOXO3, FOXO6, FOXP1, FRMD4B, FRMD5, FSCN1, FTCDNL1, FUBP3, FURIN, FXR1, GABPB2, GALK2, GALNT10, GALNT13, GALNT4, GARIN5A, GAS2L3, GAS7, GATAD2B, GCLC, GEMIN6, GFOD1, GGT7, GIT2, GLDN, GLG1, GLT8D2, GLTP, GNAI1, GNB1, GNE, GNG7, GOPC, GOSR1, GPM6A, GPN3, GPR158, GPR61, GPRC5B, GRIA4, GRID1, GRM3, GRPEL1, GSE1, GSS, GSTO1, GTF2H4, GTF2IRD1, H1-2, H1-4, H2AC6, H2AC7, H2AC8, H2AZ2, H2BC4, H2BC5, H2BC6, H3-3A, H3C1, H3C4, H4C1, H4C4, H4C5, HARBI1, HAS3, HDDC3, HECW2, HES5, HIVEP1, HLA-C, HLA-DMA, HMGA1, HMGCR, HNRNPA0, HPF1, HSD17B1, HSDL2, HSPA12A, HSPA1A, HSPA1L, HSPA9, HSPD1, HSPE1, HSPE1-MOB4, HYAL2, HYKK, IDH1, IER5L, IFRD2, IFT81, IGBP1C, IGSF8, IGSF9B, IL25, IL6R, ILDR2, INAVA, INKA2, INSYN1, IP6K2, IP6K3, IPO11, IPO13, IQCK, IREB2, IRS2, ITCH, ITPKB, JADE1, JAM3, JMJD1C, JSRP1, JTB, KANSL1, KAT5, KAT7, KCNC1, KCNIP2, KCNJ10, KCNJ11, KCNMA1, KCTD14, KCTD21, KDM3B, KDM4A, KDM4C, KHK, KIAA0319L, KIF21A, KIF2A, KIF5B, KIZ, KLC1, KLF10, KLF13, KLF6, KLHL2, KMT2E, KMT5A, KNOP1, KRIT1, KYAT1, LACC1, LAMTOR2, LARGE2, LARP7, LETM2, LHFPL3, LINGO1, LOC112694756, LOC127898563, LRP1B, LRP4, LRRC4B, LRRC8E, LSM1, LUC7L2, MACROD1, MAIP1, MAN2A1, MAP1LC3A, MAP1LC3B, MAP7D1, MAPK10, MAPK7, MAPRE3, MAPT, MARCHF7, MARCKS, MARK2, MARK3, MARS2, MAU2, MCRS1, MDC1, MDGA2, MDM4, MED18, MED8, MEIS1, METTL21A, MEX3C, MICAL1, MINDY1, MITF, MLF2, MLXIP, MMAB, MOB3B, MOB4, MOG, MOV10, MPL, MPPED2, MRPL43, MRPS27, MRPS33, MRTFA, MSH6, MSI2, MSL2, MSRA, MTDH, MTMR4, MUCL3, MVK, MVP, MYH7B, MYO1D, MYO5A, MYOT, MYPOP, MYRF, NAA40, NACC1, NAGA, NALCN, NAPEPLD, NAT10, NCAM1, NCAPD3, NCAPH, NCDN, NCOR2, NDFIP2, NDUFC2, NDUFC2-KCTD14, NDUFV2, NEGR1, NEK1, NENF, NEO1, NFASC, NFATC3, NFIX, NFKBIA, NIN, NKX2-2, NLK, NMB, NME6, NOVA1, NPIPB2, NR4A2, NRIP1, NRN1L, NRXN1, NSD3, NT5DC2, NTM, NTMT1, NUDCD3, NUFIP2, NUTF2, OAZ1, OAZ2, OLFM2, OSBP2, OTUB1, OTUD7B, OVCA2, P4HTM, PABPN1, PAGR1, PAICS, PAIP2, PAIP2B, PBX1, PBX3, PC, PCCB, PCDH7, PCDH9, PCDHB5, PCDHGA4, PCGF5, PCNA, PDE4D, PDZD7, PEA15, PEAK3, PEG10, PES1, PEX16, PFDN1, PFKFB2, PGAP1, PHETA2, PHF3, PIGF, PIGM, PIGN, PIGO, PIGU, PIK3C2B, PIK3R1, PIM3, PINX1, PITPNC1, PJA2, PKD2L2, PKN3, PKP4, PLAAT3, PLB1, PLCL1, PLCL2, PLEKHB1, PLEKHG2, PLLP, PLPP5, POC1A, POC1B, POC1B-GALNT4, POGZ, POLK, POP7, PPAT, PPIA, PPIB, PPP1CB, PPP1R16B, PPP1R36, PPP1R3B, PPP2R2A, PPP2R2B, PPP2R3C, PPP2R5E, PPP3CA, PPP3CC, PPP4C, PPT2, PPTC7, PRICKLE2, PRIM2, PRIMPOL, PRKAB2, PRKAR2A, PRKD1, PRORP, PROX1, PRPF38B, PRPF40B, PRR13, PRRT1, PRRT2, PSD2, PSD3, PSKH1, PSMB10, PSMB2, PSMB4, PSMB8, PSMB9, PSMD11, PSMD12, PSME3IP1, PSME4, PSPH, PTBP2, PTBP3, PTCD2, PTGFRN, PTN, PTPRF, PUF60, PWWP2A, QKI, QTMAN, RAB13, RAB2A, RAB5A, RABGAP1L, RAD51C, RAI1, RALY, RANGAP1, RASA3, RBBP5, RBM26, RBPJ, RCBTB1, REEP3, RERE, REV3L, RFTN2, RHOQ, RNASE4, RNASEH2C, RNF111, RNF215, RNF227, RNF38, RO60, RPL29, RPRD2, RPS19BP1, RPS27, RPTOR, RSPRY1, RUSC2, RXRB, SACK1D, SAE1, SCAMP1, SCN3A, SDC3, SDCCAG8, SEC14L2, SECISBP2L, SEMA4C, SEMA4G, SEPTIN4, SERINC5, SERPINB6, SETD5, SF3A1, SF3B1, SFTA2, SGCE, SGTA, SH3D19, SH3PXD2A, SH3RF1, SHC4, SIPA1L3, SIRT5, SLC12A9, SLC25A48, SLC35G2, SLC39A1, SLC39A3, SLC39A7, SLC41A1, SLC45A1, SLC7A6, SLC9B1, SLC9B2, SMAD7, SMARCA5, SMARCD1, SMIM15, SMIM20, SMPD2, SNRNP200, SNU13, SNX1, SNX22, SNX29, SORCS3, SORL1, SOX2, SP3, SP7, SPAG16, SPATA33, SPATS2L, SPCS2, SPECC1, SPG7, SPOCK3, SPON1, SPOUT1, SPRY2, SPTBN1, SREBF1, SRPK2, SRRT, SRSF7, SSH2, ST18, ST7L, STAG1, STAT6, STIP1, STOML2, STUM, STX16, STXBP3, SUFU, SUGP1, SZT2, TADA1, TADA2B, TAF10, TAF13, TANGO2, TAP2, TARDBP, TARS3, TBC1D10A, TBC1D10B, TBC1D14, TBL1XR1, TCF19, TCF20, TCF4, TDG, TECR, TEF, TEKT2, TEX14, TFAP2E, THAP11, THAP8, THAP9, THBS1, THRAP3, THUMPD3, TIAM1, TIMP3, TLCD3B, TLCD4, TLCD4-RWDD3, TLE4, TMBIM6, TMCC2, TMED2, TMED7, TMED7-TICAM2, TMEFF2, TMEM108, TMEM125, TMEM161B, TMEM17, TMEM178A, TMEM178B, TMEM238, TMEM258, TMEM268, TMUB1, TMX1, TNR, TOB2, TOM1L2, TOMM5, TOX3, TP53BP2, TP53INP2, TPP2, TRA2B, TRAF3IP2, TRAPPC3, TRIM26, TRIM8, TRIM9, TRIP12, TRIP6, TRMO, TRMT1, TRMT61A, TRNAU1AP, TRPC4AP, TRPS1, TRPT1, TSC22D1, TSN, TSPAN16, TTC12, TTC16, TTL, TUBB, TUSC2, TWNK, TWSG1, TYW5, UBA6, UBE2D3, UBE2G1, UBE2L6, UBE2Q1, UBE3D, UBE4A, UBP1, UBQLN4, UCHL5, UGT8, UHRF1, UNC45A, UQCC5, UQCR10, UTP4, VARS2, VCP, VEGFA, VPS26B, VPS35L, VPS37A, VPS45, VRK2, WDCP, WDFY3, WDR6, WDR73, WDR87, WIPF1, WNT2B, XRRA1, YOD1, ZC3H4, ZC3H7B, ZDHHC14, ZDHHC2, ZEB2, ZER1, ZFHX4, ZMAT5, ZMYM4, ZNF165, ZNF281, ZNF354C, ZNF365, ZNF408, ZNF462, ZNF536, ZNF589, ZNF592, ZNF608, ZNF638, ZNF644, ZNF79, ZSCAN1, ZSCAN16, ZSCAN2, ZSCAN20, ZSWIM6

Column: pgen.1011407.s009.xlsx-ALS_oligo_hmagma-genes
Genes (12): ATP5PD, C9orf72, CLCN3, CYP27A1, DEGS1, IFNK, KICS2, MAP4, MAPT, PSMB10, SLC9A8, TECR

Column: pgen.1011407.s011.xlsx-AD_Jansen2019_microglia_hmagma-gene_ensg; pgen.1011407.s011.xlsx-AD_Jansen2019_microglia_hmagma-gene_name
Genes (40): ARHGAP30, ARRB2, ATG16L1, ATXN3, C17orf114, CCNH, CCNT2, CLIC1, CPSF2, DOK3, DRC3, EED, EML2, FBRS, HLA-E, MS4A14, MS4A7, NCK2, NDUFB1, NYAP1, PFN1, PITPNA, PLAUR, PLD2, POLR1G, PRMT5, RASA1, RASIP1, RIN3, RTF2, SC5D, SPI1, SUSD3, TRIB1, TRIP11, USF1, USP6NL, ZNF594, ZNF688, ZNF771

Column: pgen.1011407.s011.xlsx-AD_Kunkle2019_microglia_hmagma-gene_ensg; pgen.1011407.s011.xlsx-AD_Kunkle2019_microglia_hmagma-gene_name
Genes (22): ARRB2, ATG16L1, ATXN3, C17orf114, CBX3, CPSF2, HNRNPA2B1, MADD, MED11, MGAT4B, MS4A14, MS4A7, NDUFB1, OTULIN, PFDN1, RPS6KL1, SC5D, TRIP11, TRIT1, TSPAN14, UBE2N, USP6NL

Column: pgen.1011407.s011.xlsx-AD_Kunkle2019_neurons_hmagma-gene_ensg; pgen.1011407.s011.xlsx-AD_Kunkle2019_neurons_hmagma-gene_name
Genes (6): ASCL5, CACNA1S, NDUFS3, TRIT1, UBE2N, VAC14

Column: pgen.1011407.s011.xlsx-PD_microglia_hmagma-gene_ensg; pgen.1011407.s011.xlsx-PD_microglia_hmagma-gene_name
Genes (20): CNOT7, CPEB2, FGF20, FMNL1, GPRIN3, ITPKB, MAP3K14, METTL8, P2RY13, RNF149, SUCNR1, TRIM46, TSSC4, UBE2Q1, VPS37A, ZBTB7B, ZDHHC2, ZNF688, ZNF689, ZNF768

Column: pgen.1011407.s011.xlsx-PD_neurons_hmagma-gene_ensg; pgen.1011407.s011.xlsx-PD_neurons_hmagma-gene_name
Genes (10): CTSB, GBA1, KRTCAP2, LZTS3, PDHB, TRIM46, UBE2Q1, VPS26C, ZNF689, ZNF768

Column: pgen.1011407.s011.xlsx-PD_oligo_hmagma-gene_ensg; pgen.1011407.s011.xlsx-PD_oligo_hmagma-gene_name
Genes (7): GBA1, METTL8, PDHB, PXK, TRIM46, ZNF688, ZNF785

Column: pgen.1011407.s011.xlsx-MS_microglia_hmagma-gene_ensg; pgen.1011407.s011.xlsx-MS_microglia_hmagma-gene_name
Genes (50): ANKDD1A, APAF1, ARRDC2, BCL9L, CD27, CDC73, CDH23, CHD1, COL9A2, CORO1A, CTSC, DDR1, DOC2A, EAF2, GOLGB1, H3C11, IER3, IKBIP, IL12RB1, IL15RA, LYNX1, MACF1, MARCHF1, MAST3, METTL16, NRM, OAZ2, OVOL1, PIF1, PIK3R2, PLEK, PLEKHO2, PPP1R10, PTPRC, PTRHD1, RLF, RNF19A, RO60, RPAP3, SART1, SCRN2, SRSF7, SYTL3, TAPBPL, TSGA10IP, UCHL5, VSIR, WDR20, ZNF546, ZNF771

Column: pgen.1011407.s011.xlsx-MS_neurons_hmagma-gene_ensg; pgen.1011407.s011.xlsx-MS_neurons_hmagma-gene_name
Genes (8): ADCY3, BCL9L, CNRIP1, LYNX1, MED26, P2RX3, RELL2, RNF19A

Column: pgen.1011407.s011.xlsx-ALS_microglia_hmagma-gene_ensg; pgen.1011407.s011.xlsx-ALS_microglia_hmagma-gene_name
Genes (42): ADCK2, AIP, ANKS1A, AP5S1, ARHGAP27, ATP6V0D1, ATP6V1G2, BRAF, CAMLG, CKB, CLN3, EHMT2, GDF9, HLA-B, HSPA1L, ICA1, KANSL1, KCTD21, LST1, MRPS33, NCR3, NDST2, NDUFC2, NDUFC2-KCTD14, NEU1, NFKBIL1, PLEKHM1, PSMB10, PSMB8, PSMB9, SAR1B, SATB1, SHBG, SLC2A13, TCP11, TECR, TM6SF1, TNF, TRMT61A, UQCRQ, USP37, ZSWIM8

Column: pgen.1011407.s011.xlsx-ALS_neurons_hmagma-gene_ensg; pgen.1011407.s011.xlsx-ALS_neurons_hmagma-gene_name
Genes (13): ATP13A2, CPEB1, CRHR1, DERL2, HOMER2, HSPA1L, ICA1, KIF5A, PSMB10, SHBG, SLC2A13, SMARCC1, ZKSCAN8

Column: pgen.1011407.s011.xlsx-SCZ_microglia_hmagma-gene_ensg
Genes (366): ABHD2, ACOT8, ACTR1A, ADGRE3, ADO, ADORA3, ADSL, AGBL3, AK3, AKAP7, ANAPC1, ANKH, ANKRD10, ARF5, ARHGAP5, ARL2BP, ARMC2, ARMC6, ARRDC3, ASB6, ASPSCR1, ATF4, ATF7IP, ATG12, ATP6V0A1, ATRAID, ATXN2L, B4GALT1, BAG1, BANF1, BAZ2A, BCL2, BCL2L2, BCL2L2-PABPN1, BHLHE40, BIN1, BLOC1S4, BRD3OS, C10orf67, C1orf162, C1orf56, CACNB1, CALHM1, CALM1, CARD19, CBR4, CCDC63, CCDC83, CCDC88B, CCT8, CD164, CDC42SE1, CDC45, CDK9, CDR2L, CEBPE, CENPX, CFAP184, CFL1, CHEK2, CHMP5, CITED2, CKS1B, CLCF1, CLDND2, CLPTM1, CLTA, CMTM7, CNBP, CNOT11, CNPY3, COMMD8, COX10, CPVL, CTTNBP2NL, CTU2, CUL1, CYB561D2, CYSTM1, DDX55, DENND2C, DHX9, DNAJC18, DSN1, DTWD1, DUSP2, DUSP7, EFCAB5, EFNA4-EFNA3, EGR2, EID2B, EIF1AD, EIF2B1, EIF2B2, EIF4A2, ELF2, ELMO2, ENKUR, ENTR1, EPHX3, EPM2AIP1, EPOR, ERLIN2, ESPL1, ETFB, EZH2, FAM117B, FAM174C, FAM229B, FAM53B, FAM89B, FBRS, FBXO45, FBXO9, FER, FMNL1, FOSL2, FPR1, FPR2, FZD8, GABPB2, GAS2L1, GAS6, GCC1, GET1-SH3BGR, GJA9, GLRX2, GNB1, GPATCH2L, GPR137C, GPR155, GPR162, GPX1, GRB2, GSE1, GTF2H3, GTF3C6, H2AC8, H2AZ1, H4C16, HDDC3, HIRA, HLA-DRB1, HLA-DRB5, HMGCR, HNRNPA1, HNRNPK, HSP90AB1, HSPA13, IBTK, ICE2, IDH1, IER5, IFNAR2-IL10RB, ILK, INPP5B, IPCEF1, IQCH, IRF8, ISY1, ISY1-RAB43, IZUMO4, KIAA0513, KLF16, KLF2, KTN1, LDLRAD4, LNX2, LOC128031835, LPXN, LRP3, LRRC45, LSM7, LYSMD4, MAFK, MAN1A1, MAP3K14, MAP3K7CL, MCM3, MICAL1, MICU3, MKRN2, MKRN2OS, MLF2, MLH1, MMP9, MOB3A, MRPL58, MRPS7, MRRF, MSH6, MTFP1, MTHFD1, MTMR11, MYCBP, MYH7B, MYL11, MYO1C, NANS, NBEAL1, NCOA5, NDUFAF8, NDUFB4, NDUFB6, NEDD9, NEURL2, NFKBIA, NINJ1, NKG7, NLK, NOL7, NPIPB2, NPRL2, NT5C3A, NTMT1, ODAD3, OTUD1, OTULIN, PAIP2, PCBP4, PCDHGA12, PCDHGC4, PEX39, PHACTR1, PHF3, PIP5KL1, PJA2, PLA2G12A, PLAAT3, PLBD1, PLEKHB1, PLEKHH3, PMPCA, POLD4, POLR1C, PPAT, PPM1J, PPP1R12C, PPP1R14B, PPP1R15B, PRKCSH, PRR14, PSME3IP1, PSMG3, PTGES3, PUS1, QNG1, RAB14, RAB5IF, RAC3, RAP1GAP2, RASL10A, RBM34, RBPJ, RER1, RGS9, RHBDD2, RHOC, RIC1, RMI1, RNF166, RPL18, RPL29, RPS6KA4, RRP9, RSPRY1, RUSC2, SAMM50, SATB1, SCFD1, SEC14L2, SEMA7A, SEPTIN1, SERINC5, SESN1, SETDB2, SF3B4, SFMBT2, SGSM3, SH2B1, SIGLEC10, SIGLEC8, SKA2, SLC12A5, SLC35A4, SLC35H1, SLC39A10, SLC39A13, SLC41A1, SMIM10L3, SMPD2, SNRPA1, SNU13, SNX29, SNX32, SPACA6, SPATA24, SPHK2, SPOP, SPRY1, SRP14, ST6GALNAC4, ST6GALNAC6, STAMBP, STAT5B, STIP1, TADA1, TAF10, TBC1D10B, TBCC, THNSL1, TIMELESS, TLE3, TM7SF2, TM9SF3, TMED2, TMEM126B, TMEM170B, TMEM87B, TMIGD3, TNFRSF11A, TNRC18, TOB2, TOMM20, TOPORS, TOR1B, TOR2A, TPP1, TRIB2, TRIM62, TRPC4AP, TSLIG2, TTC16, TTC28, TUBE1, TUBGCP6, UBALD1, UBE2L6, UBE2N, UBE2Q1, UBE4A, UCP2, UPP1, VPS52, VPS8, WAPL, WIPF1, YBEY, YIPF3, ZBTB18, ZC3H4, ZFHX3, ZFP36L1, ZFP91, ZNF362, ZNF48, ZNF491, ZNF503, ZNF581, ZNF594, ZNF625, ZNF768, ZNF778, ZNF784, ZNHIT2, ZSWIM1

Column: pgen.1011407.s011.xlsx-SCZ_microglia_hmagma-gene_name
Genes (365): ABHD2, ACOT8, ACTR1A, ADGRE3, ADO, ADORA3, ADSL, AGBL3, AK3, AKAP7, ANAPC1, ANKH, ANKRD10, ARF5, ARHGAP5, ARL2BP, ARMC2, ARMC6, ARRDC3, ASB6, ASPSCR1, ATF4, ATF7IP, ATG12, ATP6V0A1, ATRAID, ATXN2L, B4GALT1, BAG1, BANF1, BAZ2A, BCL2, BCL2L2, BCL2L2-PABPN1, BHLHE40, BIN1, BLOC1S4, BRD3OS, C10orf67, C1orf162, C1orf56, CACNB1, CALHM1, CALM1, CARD19, CBR4, CCDC63, CCDC83, CCDC88B, CCT8, CD164, CDC42SE1, CDC45, CDK9, CDR2L, CEBPE, CENPX, CFAP184, CFL1, CHEK2, CHMP5, CITED2, CKS1B, CLCF1, CLDND2, CLPTM1, CLTA, CMTM7, CNBP, CNOT11, CNPY3, COMMD8, COX10, CPVL, CTTNBP2NL, CTU2, CUL1, CYB561D2, CYSTM1, DDX55, DENND2C, DHX9, DNAJC18, DSN1, DTWD1, DUSP2, DUSP7, EFCAB5, EFNA4-EFNA3, EGR2, EID2B, EIF1AD, EIF2B1, EIF2B2, EIF4A2, ELF2, ELMO2, ENKUR, ENTR1, EPHX3, EPM2AIP1, EPOR, ERLIN2, ESPL1, ETFB, EZH2, FAM117B, FAM174C, FAM229B, FAM53B, FAM89B, FBRS, FBXO45, FBXO9, FER, FMNL1, FOSL2, FPR1, FPR2, FZD8, GABPB2, GAS2L1, GAS6, GCC1, GET1-SH3BGR, GJA9, GLRX2, GNB1, GPATCH2L, GPR137C, GPR155, GPR162, GPX1, GRB2, GSE1, GTF2H3, GTF3C6, H2AC8, H2AZ1, HDDC3, HIRA, HLA-DRB1, HLA-DRB5, HMGCR, HNRNPA1, HNRNPK, HSP90AB1, HSPA13, IBTK, ICE2, IDH1, IER5, IFNAR2-IL10RB, ILK, INPP5B, IPCEF1, IQCH, IRF8, ISY1, ISY1-RAB43, IZUMO4, KIAA0513, KLF16, KLF2, KTN1, LDLRAD4, LNX2, LOC128031835, LPXN, LRP3, LRRC45, LSM7, LYSMD4, MAFK, MAN1A1, MAP3K14, MAP3K7CL, MCM3, MICAL1, MICU3, MKRN2, MKRN2OS, MLF2, MLH1, MMP9, MOB3A, MRPL58, MRPS7, MRRF, MSH6, MTFP1, MTHFD1, MTMR11, MYCBP, MYH7B, MYL11, MYO1C, NANS, NBEAL1, NCOA5, NDUFAF8, NDUFB4, NDUFB6, NEDD9, NEURL2, NFKBIA, NINJ1, NKG7, NLK, NOL7, NPIPB2, NPRL2, NT5C3A, NTMT1, ODAD3, OTUD1, OTULIN, PAIP2, PCBP4, PCDHGA12, PCDHGC4, PEX39, PHACTR1, PHF3, PIP5KL1, PJA2, PLA2G12A, PLAAT3, PLBD1, PLEKHB1, PLEKHH3, PMPCA, POLD4, POLR1C, PPAT, PPM1J, PPP1R12C, PPP1R14B, PPP1R15B, PRKCSH, PRR14, PSME3IP1, PSMG3, PTGES3, PUS1, QNG1, RAB14, RAB5IF, RAC3, RAP1GAP2, RASL10A, RBM34, RBPJ, RER1, RGS9, RHBDD2, RHOC, RIC1, RMI1, RNF166, RPL18, RPL29, RPS6KA4, RRP9, RSPRY1, RUSC2, SAMM50, SATB1, SCFD1, SEC14L2, SEMA7A, SEPTIN1, SERINC5, SESN1, SETDB2, SF3B4, SFMBT2, SGSM3, SH2B1, SIGLEC10, SIGLEC8, SKA2, SLC12A5, SLC35A4, SLC35H1, SLC39A10, SLC39A13, SLC41A1, SMIM10L3, SMPD2, SNRPA1, SNU13, SNX29, SNX32, SPACA6, SPATA24, SPHK2, SPOP, SPRY1, SRP14, ST6GALNAC4, ST6GALNAC6, STAMBP, STAT5B, STIP1, TADA1, TAF10, TBC1D10B, TBCC, THNSL1, TIMELESS, TLE3, TM7SF2, TM9SF3, TMED2, TMEM126B, TMEM170B, TMEM87B, TMIGD3, TNFRSF11A, TNRC18, TOB2, TOMM20, TOPORS, TOR1B, TOR2A, TPP1, TRIB2, TRIM62, TRPC4AP, TSLIG2, TTC16, TTC28, TUBE1, TUBGCP6, UBALD1, UBE2L6, UBE2N, UBE2Q1, UBE4A, UCP2, UPP1, VPS52, VPS8, WAPL, WIPF1, YBEY, YIPF3, ZBTB18, ZC3H4, ZFHX3, ZFP36L1, ZFP91, ZNF362, ZNF48, ZNF491, ZNF503, ZNF581, ZNF594, ZNF625, ZNF768, ZNF778, ZNF784, ZNHIT2, ZSWIM1

Column: pgen.1011407.s011.xlsx-SCZ_neurons_hmagma-gene_ensg
Genes (402): ABHD14A, ABHD14A-ACY1, ABHD14B, ABTB2, ABTB3, ADAM23, ADAMTS15, ADAMTS8, ADO, ADRA2A, ADSL, AGAP3, AHCY, AKNAD1, ANKH, ANKRD12, ANKRD40, ANO5, ARF5, ARGLU1, ARK2C, ARNT, ARPP21, ARRDC3, ASB6, ASCL5, ATE1, ATF4, ATF7IP, ATG16L1, ATOSB, ATP8A1, ATRAID, AUH, B3GALNT1, B3GAT2, BABAM2, BACE1, BAHCC1, BASP1, BCL2, BCL2L2, BCL6, BDH2, BEND6, BHLHE41, BOLA1, BUB1B, C1QL3, C1QTNF4, C1orf21, C1orf56, C2orf80, C4orf50, C9orf50, CACNA1G, CACNB1, CACNG6, CADM2, CALM1, CATSPERZ, CBX5, CCDC25, CCNH, CDC42SE1, CDH12, CDK9, CEMIP, CHRNB2, CHST1, CHST2, CHUK, CIAO2B, CIMIP6, CITED2, CIZ1, CLVS1, CNN3, CNOT2, COXFA4, CPEB3, CPEB4, CPSF6, CRYBG3, CTNNA1, CTSA, CWC25, CYB561D2, CYGB, CYP46A1, DCAF16, DCP1B, DDX19A, DDX55, DMGDH, DNAJC27, DNAL4, DNM3, DPF1, DPY19L1, DRD1, DUSP7, EDEM2, EFCAB5, EGR2, EHBP1, EID1, EIF2AK1, ELF2, EMSY, EPB41L4B, ERRFI1, ESCO2, ESRRA, ETS2, FAM110C, FAM135B, FAM53B, FBXO31, FBXW7, FER, FGF14, FGGY, FNBP4, FOSL2, FOXG1, FSTL5, FUT9, GABPB2, GABRA1, GALNT12, GARIN5A, GAS7, GATB, GCC1, GFUS, GLI1, GLRX2, GLS2, GLUL, GMCL1, GNAI2, GNAO1, GNG7, GPR137, GPR3, GPRC5B, GREM2, GRIA1, GRIA2, GRIA4, GRM4, GSE1, H2AC8, H3C6, HAPLN1, HAT1, HDDC3, HLF, HMGA1, HMGCR, HNRNPA1, HNRNPK, HPF1, IBTK, IDH1, IER5, IFRD1, IFT74, IP6K1, IQCH, JAKMIP1, JHY, JMY, KBTBD8, KCNA2, KCNA3, KCNC1, KCNF1, KCNJ9, KCNN1, KHDC1, KHDRBS3, KIF17, KIF24, KLF7, KMO, KRIT1, KYAT3, LCORL, LDLRAD3, LDLRAD4, LNX2, LOC128031837, LOC128092252, LRATD1, LRRC57, LRRC8E, LRRC9, LRRN1, LRRN3, LRRTM2, MAN1A2, MAPK1, MAPK11, MARCHF4, MATR3, MEX3C, MFHAS1, MGRN1, MICAL1, MKRN2, MKRN2OS, MLF2, MLLT11, MMP24, MOSMO, MPPED1, MRPL47, MRPS7, MSH6, MSMO1, MTCL2, MTHFD1, MYCBP, MYO1B, MYORG, NCAPG, NDST3, NDUFB5, NDUFS1, NECTIN1, NELL1, NETO2, NEURL2, NFIB, NMT1, NOL7, NOP56, NOVA1, NPHP3, NPRL2, NR1H3, NR2F1, NSMCE4A, NT5C3A, NTMT1, OSTF1, PAFAH1B1, PCBP4, PCDH8, PCDHB10, PCDHB15, PCDHGA8, PCIF1, PCNA, PCSK1, PCYOX1L, PDCD10, PEX5L, PGAM5, PHACTR1, PIGM, PIGZ, PIM3, PINX1, PJA2, PLB1, PNPLA7, PRCD, PRDX5, PRPF38B, PTGER3, PTPRO, PURB, PUS3, QNG1, RAB5IF, RAD21L1, RBMXL1, RBPJ, RCC1, RILPL1, RMI1, RPL29, RPS19BP1, RRP36, RRP9, RSPO2, RSPO3, RTKN2, RUSC2, RYR2, S1PR3, SACK1C, SACK1F, SAFB, SAFB2, SATB1, SCN3A, SDC3, SEC14L2, SEC23A, SEMA7A, SERINC5, SERP2, SETBP1, SEZ6, SGSM3, SH2B1, SIAE, SIL1, SLC12A5, SLC38A10, SLC39A10, SLC4A10, SLC4A8, SMAD3, SMAP1, SMIM29, SNIP1, SNPH, SNU13, SORCS1, SORL1, SOX2, SPA17, SPATA25, SPCS3, SPOCK1, SPOP, SPOPL, SPR, SPRY2, SSBP3, STIP1, STK40, STT3B, SUMF1, SUN2, SV2A, SWSAP1, SYNE4, SYNGR1, SYT1, TAC1, TAC3, TADA1, TAF10, TAF5L, TAMM41, TBC1D10B, TBR1, TIMELESS, TLE3, TM9SF3, TMED2, TMEFF1, TMEFF2, TMEM132D, TMEM158, TMEM161A, TMEM208, TMEM245, TMTC2, TNRC18, TNRC6B, TOB2, TOR2A, TOX, TPBG, TPRA1, TRAPPC6B, TSC22D1, TSEN15, TSHZ3, TTC39B, TTL, UBA6, UBALD1, UBE2L6, UBE2Q1, UBIAD1, UBN1, UNC5A, URB2, UTP6, VPS37B, VWC2, WDR17, WDR87, WNT4, ZBTB18, ZBTB39, ZFHX3, ZNF12, ZNF277, ZNF362, ZNF623, ZNF747, ZNF768, ZNF784

Column: pgen.1011407.s011.xlsx-SCZ_neurons_hmagma-gene_name
Genes (403): ABHD14A, ABHD14A-ACY1, ABHD14B, ABTB2, ABTB3, ADAM23, ADAMTS15, ADAMTS8, ADO, ADRA2A, ADSL, AGAP3, AHCY, AKNAD1, ANKH, ANKRD12, ANKRD40, ANO5, ARF5, ARGLU1, ARK2C, ARNT, ARPP21, ARRDC3, ASB6, ASCL5, ATE1, ATF4, ATF7IP, ATG16L1, ATOSB, ATP8A1, ATRAID, AUH, B3GALNT1, B3GAT2, BABAM2, BACE1, BAHCC1, BASP1, BCL2, BCL2L2, BCL6, BDH2, BEND6, BHLHE41, BOLA1, BUB1B, C1QL3, C1QTNF4, C1orf21, C1orf56, C2orf80, C4orf50, C9orf50, CACNA1G, CACNB1, CACNG6, CADM2, CALM1, CATSPERZ, CBX5, CCDC25, CCNH, CDC42SE1, CDH12, CDK9, CEMIP, CHRNB2, CHST1, CHST2, CHUK, CIAO2B, CIMIP6, CITED2, CIZ1, CLVS1, CNN3, CNOT2, COXFA4, CPEB3, CPEB4, CPSF6, CRYBG3, CTNNA1, CTSA, CWC25, CYB561D2, CYGB, CYP46A1, DCAF16, DCP1B, DDX19A, DDX55, DMGDH, DNAJC27, DNAL4, DNM3, DPF1, DPY19L1, DRD1, DUSP7, EDEM2, EFCAB5, EGR2, EHBP1, EID1, EIF2AK1, ELF2, EMSY, EPB41L4B, ERRFI1, ESCO2, ESRRA, ETS2, FAM110C, FAM135B, FAM53B, FBXO31, FBXW7, FER, FGF14, FGGY, FNBP4, FOSL2, FOXG1, FSTL5, FUT9, GABPB2, GABRA1, GALNT12, GALNT13, GARIN5A, GAS7, GATB, GCC1, GFUS, GLI1, GLRX2, GLS2, GLUL, GMCL1, GNAI2, GNAO1, GNG7, GPR137, GPR3, GPRC5B, GREM2, GRIA1, GRIA2, GRIA4, GRM4, GSE1, H2AC8, H3C6, HAPLN1, HAT1, HDDC3, HLF, HMGA1, HMGCR, HNRNPA1, HNRNPK, HPF1, IBTK, IDH1, IER5, IFRD1, IFT74, IP6K1, IQCH, JAKMIP1, JHY, JMY, KBTBD8, KCNA2, KCNA3, KCNC1, KCNF1, KCNJ9, KCNN1, KHDC1, KHDRBS3, KIF17, KIF24, KLF7, KMO, KRIT1, KYAT3, LCORL, LDLRAD3, LDLRAD4, LNX2, LOC128031837, LOC128092252, LRATD1, LRRC57, LRRC8E, LRRC9, LRRN1, LRRN3, LRRTM2, MAN1A2, MAPK1, MAPK11, MARCHF4, MATR3, MEX3C, MFHAS1, MGRN1, MICAL1, MKRN2, MKRN2OS, MLF2, MLLT11, MMP24, MOSMO, MPPED1, MRPL47, MRPS7, MSH6, MSMO1, MTCL2, MTHFD1, MYCBP, MYO1B, MYORG, NCAPG, NDST3, NDUFB5, NDUFS1, NECTIN1, NELL1, NETO2, NEURL2, NFIB, NMT1, NOL7, NOP56, NOVA1, NPHP3, NPRL2, NR1H3, NR2F1, NSMCE4A, NT5C3A, NTMT1, OSTF1, PAFAH1B1, PCBP4, PCDH8, PCDHB10, PCDHB15, PCDHGA8, PCIF1, PCNA, PCSK1, PCYOX1L, PDCD10, PEX5L, PGAM5, PHACTR1, PIGM, PIGZ, PIM3, PINX1, PJA2, PLB1, PNPLA7, PRCD, PRDX5, PRPF38B, PTGER3, PTPRO, PURB, PUS3, QNG1, RAB5IF, RAD21L1, RBMXL1, RBPJ, RCC1, RILPL1, RMI1, RPL29, RPS19BP1, RRP36, RRP9, RSPO2, RSPO3, RTKN2, RUSC2, RYR2, S1PR3, SACK1C, SACK1F, SAFB, SAFB2, SATB1, SCN3A, SDC3, SEC14L2, SEC23A, SEMA7A, SERINC5, SERP2, SETBP1, SEZ6, SGSM3, SH2B1, SIAE, SIL1, SLC12A5, SLC38A10, SLC39A10, SLC4A10, SLC4A8, SMAD3, SMAP1, SMIM29, SNIP1, SNPH, SNU13, SORCS1, SORL1, SOX2, SPA17, SPATA25, SPCS3, SPOCK1, SPOP, SPOPL, SPR, SPRY2, SSBP3, STIP1, STK40, STT3B, SUMF1, SUN2, SV2A, SWSAP1, SYNE4, SYNGR1, SYT1, TAC1, TAC3, TADA1, TAF10, TAF5L, TAMM41, TBC1D10B, TBR1, TIMELESS, TLE3, TM9SF3, TMED2, TMEFF1, TMEFF2, TMEM132D, TMEM158, TMEM161A, TMEM208, TMEM245, TMTC2, TNRC18, TNRC6B, TOB2, TOR2A, TOX, TPBG, TPRA1, TRAPPC6B, TSC22D1, TSEN15, TSHZ3, TTC39B, TTL, UBA6, UBALD1, UBE2L6, UBE2Q1, UBIAD1, UBN1, UNC5A, URB2, UTP6, VPS37B, VWC2, WDR17, WDR87, WNT4, ZBTB18, ZBTB39, ZFHX3, ZNF12, ZNF277, ZNF362, ZNF623, ZNF747, ZNF768, ZNF784
